Gene lists read by software from the paper's tables and supplementary files (Rummagene). Names were converted to human gene symbols, whatever the organism studied; row order is not kept.

Genes (6): C5, C4A, C3, C7, C2, C6
Column: pone.0231345.s001.docx-3-Q_Code
Caption: **S1 Appendix**  Online questionnaire.The final version of the online questionnaire.(DOCX)  Click here for additional data file

Paper: PMC7141666
